Gene lists read by software from the paper's tables and supplementary files (Rummagene). Names were converted to human gene symbols, whatever the organism studied; row order is not kept.

Genes (23): AGGF1, ARID1B, ARMH4, ATXN1, BRCA1, C1orf216, C6orf15, CATSPERB, COG1, CRISPLD2, CYP17A1, DENND5B, DNAH6, EEA1, HDX, HOXD10, IGSF10, KIAA1549, LRRC42, MED22, MTMR3, MYBL2, SLC43A2
Column: 41590_2025_2252_MOESM1_ESM.pdf-4-Gene_name

Genes (21): ART4, ERCC4, LTB, MYO9A, NUP210L, PCDH12, R3HCC1L, RAI14, RTN4, SCGB2A1, SCYL2, SECISBP2, SGPP1, SLC28A3, SLC6A12, TDRD6, TRAK2, UBR2, UBR5, USP36, ZFP36
Column: 41590_2025_2252_MOESM1_ESM.pdf-5-Gene_name

Paper: PMC12479353
